Paper: PMC11862013
Source: Rummagene, which extracts columns of genes from supplementary tables. Genes are given as human symbols even where the study used another organism, and not in the table's order.

Column: 41598_2025_91038_MOESM1_ESM.pdf-0-HGNC_Symbol
Genes (26): AFF2 CELF3 CELF4 CELF5 DNAJC6 ELAVL2 ELAVL4 FRA10AC1 HSPB1 IGF2BP3 LSM10 NRIP2 NUMA1 PCBP3 RBFOX1 RBFOX3 RBM47 RBMS1 RPS26 SEC31B SNRPB SNRPD2 SNRPG USP49 WTAP YBX3

Column: 41598_2025_91038_MOESM1_ESM.pdf-1-HGNC_Symbol
Genes (41): ADM ANGPTL4 ANKH ANXA2 BCL3 BET1L BMP1 C12orf57 C1R C1orf162 C2 CCNB1IP1 CD276 CD44 CHPF2 COL1A1 COL1A2 COL3A1 COL6A1 COL6A2 COL6A3 COMMD3 CSNK1D CTSA CTSB CTSC CTSL CTSZ DNASE2 EEF1A1 EEF1B2 EIF3L EIF4H EMILIN1 EMP3 ETFA FAM20C FBLIM1 FKBP9 FN1 FSTL1

Column: 41598_2025_91038_MOESM1_ESM.pdf-2-FURIN
Genes (42): FXYD5 GAA GRN HPCAL1 HSP90B1 HSPB1 ICAM3 IGFBP3 IGFBP4 ILKAP ITGA3 ITGA5 ITGB5 LAIR1 LAMB1 LAMC1 LGALS8 LITAF LMNA MANBA MKRN1 MMP14 MRC2 MRPL43 MRPL52 NDRG1 NPC2 P4HB PHB2 PLOD2 PLTP PQBP1 PRKAR1B PROS1 RNF10 RNF5 RPA3 RPAIN RPL13 RPL13A RPL15 RPL18

Column: 41598_2025_91038_MOESM1_ESM.pdf-3-RPL18A
Genes (37): RPL29 RPL30 RPL32 RPL35 RPL37A RPL5 RPL7A RPN2 RPS11 RPS16 RPS18 RPS19 RPS3 RPS5 RPS9 RPSA S100A11 SDC1 SERPINA1 SERPINH1 SEZ6L2 SLC20A1 SLC25A22 SMAGP SSBP1 STYXL1 SUMF1 TCIRG1 TGFBI THYN1 TIAL1 TPP1 TRUB2 VASP WIPI1 YBX3 ZDHHC12

Column: 41598_2025_91038_MOESM2_ESM.xlsx-TableS1-Supplementary_Table_S1_529_splicing_factors
Genes (529): AAR2 ACIN1 AFF2 AGGF1 AKAP17A AKAP8L ALYREF AQR ARB2A ARGLU1 ARL6IP4 ARMC7 ARVCF BAG2 BCAS1 BCAS2 BRDT BUB3 BUD13 BUD31 C1QBP C9orf78 CACTIN CASC3 CCAR1 CCAR2 CCDC12 CCNQ CD2BP2 CDC40 CDC5L CDK10 CDK11A CDK12 CDK13 CELF1 CELF2 CELF3 CELF4 CELF5 CELF6 CENATAC CFAP20 CHERP CIRBP CIRSR CLASRP CLK1 CLK2 CLK3 CLK4 CLNS1A CLP1 COIL CPSF6 CRIPT CRNKL1 CSN3 CTNNBL1 CWC15 CWC22 CWC25 CWC27 CWF19L1 CWF19L2 DAZAP1 DBR1 DCPS DDX1 DDX17 DDX18 DDX19A DDX19B DDX20 DDX21 DDX23 DDX27 DDX39A DDX39B DDX3X DDX3Y DDX41 DDX42 DDX46 DDX47 DDX5 DDX50 DDX6 DHX15 DHX16 DHX30 DHX32 DHX34 DHX35 DHX36 DHX38 DHX40 DHX57 DHX8 DHX9 DNAJC17 DNAJC6 DNAJC8 DYRK1A ECD EEF1A1 EFTUD2 EIF1 EIF2S2 EIF3A EIF4A3 ELAVL1 ELAVL2 ELAVL3 ELAVL4 ENY2 ERN1 ESRP1 ESRP2 ESS2 EXOSC10 FAM32A FAM50A FAM50B FASTK FMR1 FRA10AC1 FRG1 FUBP1 FUBP3 FUS GCFC2 GEMIN2 GEMIN4 GEMIN5 GEMIN6 GEMIN7 GEMIN8 GPATCH1 GPATCH11 GPATCH3 GPATCH8 GPKOW GRSF1 HABP4 HMX2 HNRNPA0 HNRNPA1 HNRNPA1L2 HNRNPA1L3 HNRNPA2B1 HNRNPA3 HNRNPAB HNRNPC HNRNPCL1 HNRNPCL3 HNRNPD HNRNPDL HNRNPF HNRNPH1 HNRNPH2 HNRNPH3 HNRNPK HNRNPL HNRNPLL HNRNPM HNRNPR HNRNPU HNRNPUL1 HNRNPUL2 HSPA1A HSPA1B HSPA5 HSPA8 HSPB1 HTATSF1 IGF2BP3 IK ILF2 ILF3 INTS1 INTS3 INTS4 INTS5 INTS6 INTS6L INTS7 ISY1 IWS1 JMJD6 JUP KHDC4 KHDRBS1 KHDRBS2 KHDRBS3 KHSRP KIN LARP7 LENG1 LGALS3 LSM1 LSM10 LSM2 LSM3 LSM4 LSM5 LSM6 LSM7 LSM8 LUC7L LUC7L2 LUC7L3 MAGOH MAGOHB MATR3 MBNL1 MBNL2 MBNL3 METTL14 METTL16 METTL3 METTL4 MFAP1 MFSD11 MOV10 MSI1 MSI2 MTREX MYEF2 MYOD1 NAA38 NCBP1 NCBP2 NCBP2L NCBP3 NELFE NKAP NOL3 NONO NOSIP NOVA1 NOVA2 NPM1 NRDE2 NRIP2 NSRP1 NUCLEOLIN NUDT21 NUMA1 NUP98 PABPC1 PAXBP1 PCBP1 PCBP2 PCBP3 PCBP4 PDCD7 PHF5A PLRG1 PNN PPARGC1A PPIE PPIG PPIH PPIL1 PPIL2 PPIL3 PPIL4 PPM1G PPP1CA PPP1R8 PPP4R2 PPWD1 PQBP1 PRCC PRDX6 PRKRIP1 PRMT5 PRMT7 PRP4K PRPF18 PRPF19 PRPF3 PRPF31 PRPF38A PRPF38B PRPF39 PRPF4 PRPF40A PRPF40B PRPF6 PRPF8 PSEN1 PSIP1 PTBP1 PTBP2 PTBP3 PUF60 PUS1 PUS7 QKI RACK1 RALY RALYL RAVER1 RAVER2 RBBP6 RBFOX1 RBFOX2 RBFOX3 RBM10 RBM11 RBM14 RBM15 RBM15B RBM17 RBM19 RBM20 RBM22 RBM23 RBM24 RBM25 RBM26 RBM27 RBM28 RBM3 RBM38 RBM39 RBM4 RBM41 RBM42 RBM44 RBM45 RBM47 RBM48 RBM4B RBM5 RBM6 RBM7 RBM8A RBMS1 RBMX RBMX2 RBMXL1 RBMXL2 RBMXL3 RBMY1A1 RBMY1B RBMY1D RBMY1E RBMY1F RBPMS RBPMS2 REST RNF113A RNF20 RNF213 RNF34 RNF40 RNPC3 RNPS1 RPS13 RPS26 RPUSD4 RRP1B RSRC1 RSRP1 SAP18 SAP30BP SART1 SART3 SCAF1 SCAF11 SCNM1 SDE2 SEC31B SETX SF1 SF3A1 SF3A2 SF3A3 SF3B1 SF3B2 SF3B3 SF3B4 SF3B5 SF3B6 SFPQ SFSWAP SLC39A5 SLU7 SMN1 SMNDC1 SMU1 SNIP1 SNRNP200 SNRNP25 SNRNP27 SNRNP35 SNRNP40 SNRNP48 SNRNP70 SNRPA SNRPA1 SNRPB SNRPB2 SNRPC SNRPD1 SNRPD2 SNRPD3 SNRPE SNRPF SNRPG SNRPN SNU13 SNURF SNW1 SON SPEN SREK1 SREK1IP1 SRPK1 SRPK2 SRPK3 SRRM1 SRRM2 SRRM4 SRRT SRSF1 SRSF10 SRSF11 SRSF12 SRSF2 SRSF3 SRSF4 SRSF5 SRSF6 SRSF7 SRSF8 SRSF9 SSB STEEP1 STH STRAP SUGP1 SUGP2 SUPT6H SYF2 SYNCRIP TAF10 TAF12 TAF15 TAF9 TARDBP TCERG1 TFIP11 TGS1 THOC1 THOC2 THOC3 THOC5 THOC6 THOC7 THRAP3 TIA1 TIAL1 TNPO1 TOE1 TOP1MT TOPORS TRA2A TRA2B TRIM24 TRIR TSEN15 TSEN2 TSEN34 TSEN54 TSSC4 TTC14 TTF2 TXNL4A TXNL4B U2AF1 U2AF1L4 U2AF2 U2SURP UBL5 UPF1 UPF3A UPF3B USH1G USP39 USP4 USP49 VIRMA WBP11 WBP4 WDR77 WDR83 WTAP XAB2 YBX1 YBX3 YJU2 YJU2B YTHDC1 ZBTB35 ZBTB7A ZC3H11A ZC3H13 ZC3H18 ZC3H4 ZC3HAV1 ZCCHC10 ZCCHC8 ZCRB1 ZFR ZMAT2 ZMAT5 ZMYM3 ZNF207 ZNF326 ZNF346 ZNF638 ZNF830 ZPR1 ZRANB2 ZRSR2
